Paper: PMC11253706
Gene lists read by software from the paper's tables and supplementary files (Rummagene). Names were converted to human gene symbols, whatever the organism studied; row order is not kept.

Column: PRP2-12-e1248.nxml-TABLE_2-Node2
Genes (16): MTOR, PTPN1, STAT3, STAT5B, FOXO1, LEPR, IRS1, AKT1, ACACA, JAK2, AGRP, PTPN11, SOCS3, PDE3B, POMC, NPY

Column: PRP2-12-e1248.nxml-TABLE_4-Genes
Genes (9): AGRP, IRS1, SOCS3, STAT3, JAK2, LEPR, POMC, NPY, LEP
